Gene lists read by software from the paper's tables and supplementary files (Rummagene). Names were converted to human gene symbols, whatever the organism studied; row order is not kept.

Genes (13): YAP1, NUAK2, LAMA2, CCN1, TMED7, MMP9, TBP, COL1A1, TIMP1, AMOTL2, CCL2, CCL5, CCN2
Column: mmc1.pdf-0-Genes; mmc4.pdf-19-Genes

Genes (5): THBS2, THBS1, CORO1C, P2RX4, CAPG
Column: mmc4.pdf-5-Unnamed_1

Genes (5): ANXA2, CDV3, CTSG, TRIP6, TMSB4X
Column: mmc4.pdf-5-Unnamed_10

Paper: PMC12639322
